Source: Rummagene, which extracts columns of genes from supplementary tables. Genes are given as human symbols even where the study used another organism, and not in the table's order.

Genes (24): CREBBP CSF2 STAT6 MYB CD19 NOTCH1 CSF2RB CSF1R RET CARD11 B2M PIK3CD NFKBIA ABL1 EP300 BCL10 SH3BP5 LCP1 MYC CASP8 FAS SMARCA4 BTK CD38
Column: oncotarget-08-111386-s005.docx-0-Gene_ID
Caption: Figure 1 and **Supplementary Table 4**

Genes (5): NFKBIA CSF2RB CARD11 B2M STAT6
Column: oncotarget-08-111386-s004.docx-0-Gene
Caption: and filtering criteria, and by conventional Sanger sequencing to validate high allele frequency mutations (**Supplementary Table 3**)

Genes (35): CD19 CD79B CCND1 CALM2 CD27 CYLD IL4R AKT1 DAPP1 BCL10 CDK6 BTK CHUK INPP5D CD70 AKT3 CALM3 CD81 GSK3B IRF4 B2M CD38 AKT2 CALM1 CR2 BMI1 IL27RA BLNK CD79A IL1RAP CD22 IL17D CD5 CARD11 ATM
Column: oncotarget-08-111386-s002.docx-0-BCR_pathway
Caption: targeted analysis of 522 genes involved in lymphomagenesis and B and T cell-related pathways (**Supplementary Table 1**)

Genes (34): NFATC1 PIK3CA NFAM1 MAP4K4 MAP2K4 NFATC2 LPL KRAS NRAS MAPK8 MAP3K13 MAP2K3 PAG1 JUN PELI1 PIK3C2B CHEK1 NFATC4 OASL MAP3K3 CHEK2 PAK4 CEBPB LYN NFATC3 NFATC2IP MCL1 MAP3K6 MS4A1 MAP2K7 CDKN2A NFAT5 PIK3C3 NFKBIZ
Column: oncotarget-08-111386-s002.docx-0-BCR_pathway_1
Caption: targeted analysis of 522 genes involved in lymphomagenesis and B and T cell-related pathways (**Supplementary Table 1**)

Genes (35): PLCG2 PIK3CD PIK3R5 PTPN1 PTPRC PRKD1 TCL1A VAV3 PRKCB VAV1 STK40 VPREB3 TDP2 TCL1B PIM2 TLR2 RELT MDM2 PRDM1 PIM3 SYK PIK3R3 TP53 VPREB1 PIK3CG SMARCA4 PRKD3 PIK3R1 WSB2 RB1 SUZ12 RHOA PIK3R2 PIK3CB VAV2
Column: oncotarget-08-111386-s002.docx-0-BCR_pathway_2
Caption: targeted analysis of 522 genes involved in lymphomagenesis and B and T cell-related pathways (**Supplementary Table 1**)

Genes (38): RASL11A TOX CD1A NCF4 CKAP4 SH3BP5 RAB29 MME ZNF230 S100A8 ARID3A HASPIN ERCC6L ZBTB32 ADAM8 PTPRO EZH2 RC3H1 LPP RRAS2 DUSP5 AFMID SERPINA9 BCOR PSTPIP2 DGKG KLHL6 PLTP ENPP3 CDK14 PECR LFNG RRAGB ZNF185 IGLL1 TPD52 BCL6 PTK2
Column: oncotarget-08-111386-s002.docx-0-DLBCL_Pathway
Caption: targeted analysis of 522 genes involved in lymphomagenesis and B and T cell-related pathways (**Supplementary Table 1**)

Genes (40): CCL22 CXCL10 CXCL1 BATF CCL2 CD36 CXCL9 BANK1 FAS CCL3 CXCR4 CXCL13 CX3CL1 BCL3 FADD CD40 CD40LG ACKR3 CFLAR CCL4 CCR7 XIAP CRADD BIRC3 CD44 CXCL2 BIRC6 BCL2A1 CCR4 CD82 BCL2 BIRC5 BIRC2 BAG4 AHR CNTRL BIRC7 FYN BLK CD83
Column: oncotarget-08-111386-s002.docx-0-NFKB_pathway
Caption: targeted analysis of 522 genes involved in lymphomagenesis and B and T cell-related pathways (**Supplementary Table 1**)

Genes (40): MALT1 MAP3K14 IKBKB MAP3K5 ELP1 IL1R1 MAPK14 CXCL8 LITAF JUNB TAB2 MAP3K4 IL32 IKBKE MAPK11 LSP1 LTA ICAM1 LTB KLF10 IL1B IRF1 MAP3K1 MAP3K7 MAPK13 IL1A MAPK12 ID2 IKBKG ITGAM MAP3K8 GADD45B MYB IGF1 TAB1 ITGAL LTBR IRAK1 TAB3 IRF3
Column: oncotarget-08-111386-s002.docx-0-NFKB_pathway_1
Caption: targeted analysis of 522 genes involved in lymphomagenesis and B and T cell-related pathways (**Supplementary Table 1**)

Genes (40): PRKCD TNFAIP1 NFKBIL1 NFKB1 PTPN3 NFKB2 RGS1 PRKCH RRAS2 RET NFKBIB SPI1 RIPK1 SELL RELB SMAD7 PLEK RELA PRKCA TLR4 TANK NFKBIE RIPK3 PASK NAMPT TBK1 PRKCI SMARCA2 NFKBIA SPIB PRKCZ PECAM1 TNFAIP2 RIPK2 TONSL SOD2 REL NGFR TNF SDC4
Column: oncotarget-08-111386-s002.docx-0-NFKB_pathway_2
Caption: targeted analysis of 522 genes involved in lymphomagenesis and B and T cell-related pathways (**Supplementary Table 1**)

Genes (39): TRADD TRAF2 TNFRSF10A TNFRSF14 TNFRSF1A TNFRSF11A TNFRSF11B TNFAIP6 TNFSF18 TRAF6 TNFAIP3 TNFSF4 TNFRSF4 TNFRSF8 TNFSF9 TNFRSF6B TNFRSF13B TNFRSF17 TRAF1 TNFSF11 TNFSF13B TNFRSF25 TRAF3 TNFRSF21 TNFRSF13C TNFSF13 TNFRSF18 TNFRSF10B TRAF4 TNFSF15 TNFSF8 TNFRSF1B TNFSF10 TNFRSF12A TNFRSF9 TRAF5 TNFSF12 TNFRSF19 TNFSF14
Column: oncotarget-08-111386-s002.docx-0-NFKB_pathway_3
Caption: targeted analysis of 522 genes involved in lymphomagenesis and B and T cell-related pathways (**Supplementary Table 1**)

Genes (38): IL20RA BCL2L1 IL19 IL13RA1 IFNL1 IFNLR1 IL3RA IL10RA IL13 IFNL3 IL12RB2 IL13RA2 IL12RB1 IL10 IL2RB IL5RA IL12B IL15RA IL5 IL11 IL21R IL22RA2 IFNL2 IL20 IL2RG IL10RB IL22RA1 IL23R IL2RA IL15 IL12A IL4 IL3 IL26 IL22 IL11RA IL2 IL21
Column: oncotarget-08-111386-s002.docx-0-STAT_pathway
Caption: targeted analysis of 522 genes involved in lymphomagenesis and B and T cell-related pathways (**Supplementary Table 1**)

Genes (38): STAT3 IL6ST SOCS2 SOCS4 STAT4 MPL IL6R STAM2 IL7R JAK1 PIAS1 STAM SOCS5 IL7 IL6 JAK3 IRF9 SOCS1 TYK2 LIF PIAS4 IL9R SOCS6 MYC IL9 PIAS2 STAT5A JAK2 STAT2 PIM1 TSLP PIAS3 PTPN6 LIFR STAT6 STAT1 SOCS3 STAT5B
Column: oncotarget-08-111386-s002.docx-0-STAT_pathway_1
Caption: targeted analysis of 522 genes involved in lymphomagenesis and B and T cell-related pathways (**Supplementary Table 1**)

Genes (35): CD4 MAP2K1 CD3G ITK FOS DOK1 CSK CBL RYBP LCK RNF2 RING1 CDC42 CBLB LAT MAP4K1 CD3E CD247 GRAP2 CD28 CD8B HRAS DAPP1 DOK2 ELK1 CSF2 CBLC LCP2 ICOS CDK4 CD8A GRB2 CD3D CTLA4 IFNG
Column: oncotarget-08-111386-s002.docx-0-TCR_pathway
Caption: targeted analysis of 522 genes involved in lymphomagenesis and B and T cell-related pathways (**Supplementary Table 1**)

Genes (33): SOS2 PRKCQ ZAP70 PPP3R2 PAK6 TEC PPP3CA GLI3 TRB PPP3CC NOTCH1 PTPN7 SHC1 PAK3 SOS1 RAC1 PDCD1 NCK2 PLCG1 RAF1 PAK5 MAPK3 PTEN UBASH3B PPP3R1 PAK1 PDK1 RASA1 PPP3CB RASGRP1 PAK2 NCK1 TRA
Column: oncotarget-08-111386-s002.docx-0-TCR_pathway_1
Caption: targeted analysis of 522 genes involved in lymphomagenesis and B and T cell-related pathways (**Supplementary Table 1**)

Genes (23): CENPF MAPK6 SH2D1A CCNH CDC6 BUB3 HMMR TYMS CCNE2 CLIP1 CSE1L MAPRE1 ALDH1A1 CDK7 MAPK9 TOP2A H3C4 LCP1 ITGA4 CDKN2C NUMA1 LGALS1 CCNA2
Column: oncotarget-08-111386-s002.docx-0-HL_pathway_1
Caption: targeted analysis of 522 genes involved in lymphomagenesis and B and T cell-related pathways (**Supplementary Table 1**)

Genes (35): NUMA1 CD38 MYC B2M PLCG2 EZH2 ADAM8 NFKBIA CREBBP MDM2 CASP8 NOTCH1 BTK FAS IL32 STAT6 CSF1R MYD88 BCL10 MAPK3 RET LTB SH3BP5 STAT3 SMARCA4 ABL1 CSF2RB PIK3CD CARD11 CD19 MYB TNFRSF14 EP300 NFKB2 LCP1
Column: oncotarget-08-111386-s003.docx-0-Unnamed_0
Caption: cHL, as well as 4 genes of biological relevance in this type of lymphoma (**Supplementary Table 2**)

Paper: PMC5762329
